Paper: PMC8126831 (part 1 of 2)
Source: Rummagene, which extracts columns of genes from supplementary tables. Genes are given as human symbols even where the study used another organism, and not in the table's order.

Column: pnas.2016322118.sd01.xlsx-clusters_GO_term_analysis-sets_of_genes_differentially_expressed_for_each_cluster_FDR_0_00001_lfc_1
Genes (206): G6PD CHI3L2 CLUH IDH1 PDHA1 LRP3 ISOC2 MRPS25 DUSP4 PC FABP5 HSPE1 FANCM PCOLCE2 ACSL5 BTG1 PLCXD1 PALMD ANGPTL2 DGAT1 PRDX6 ACSL1 ADIPOQ METTL24 TSPAN14 SELENBP1 NDUFAB1 FHL1 MLXIPL HSPD1 FOXC1 MOCS1 INSIG1 ACADVL FZD4 MME HSDL2 LAMTOR1 GPC1 TST H2AJ CLMN NDUFC2 NDUFA13 LKAAEAR1 LAMA4 ACOX1 GPD1 MRAP ZNF117 GYPC RPA2 ADH1B ALDH9A1 UBE2M STOM GLDN TSKU ACACB HSPB6 HEBP2 MCAM SDHA SLC25A1 CGA BCL6 COX6B1 G0S2 RAB13 NRAP GPD1L LIPE MTHFD1 DBI RXRA FASN PPP2R1B ALDOA CDH10 CCDC92 CAT IGFBP5 SH3PXD2A METTL4 CSAD ECH1 LBP TBC1D16 AKR1C1 CHCHD10 PKDCC FABP4 EMILIN2 GLRX MGST1 TIMP4 FNDC4 PRKAR2B AIFM2 LAMB1 BOLA2-SMG1P6 CDC42EP4 CEBPA EPHX1 MCRIP2 PLAAT3 PYGB ANGPT1 PNPLA2 FBL HADH ZBED3 CFD GYG2 ATOSA DGAT2 AOC3 COX8A SOS1 GPX4 GRINA TMT1A SCD ACO1 HP LDHB AQP7 RBP4 APOE RASD1 SDC3 PPARG LPCAT3 BEST1 GAS2L3 UQCRH CIDEC BOLA2B TIMM13 STAT5A GPAM CHP1 AKR1C2 AGPAT2 DCXR ATAD5 PLIN1 TIMM8B CAMK1 SIX1 AKR1C4 TRARG1 PGD RETSAT CS DECR1 GPT2 ANGPTL4 SERPINF1 PLXND1 PPP2R5E ITGA7 AKR1C3 SAMM50 WDR25 ETFA MYCBP2 COX7B2 CD36 PLIN4 C5orf63 LPL RTN3 ACSF2 COL3A1 TMEM200B MTURN NDUFS5 CLIC3 FAH CDKN2C ITPK1 ALDH3A2 ASS1 CYB5A PCLO ACAA2 IDH2 LIPM ADAMTS9 ADIRF NSDHL ANXA6 APMAP AXDND1 VKORC1L1 MAOA UROS C1QTNF1 ETFB DDT ECHS1 ALDH1L1 MAZ NDUFB9 ELOVL5

Column: pnas.2016322118.sd01.xlsx-clusters_GO_term_analysis-Unnamed_1
Genes (557): GLDN PLAAT4 PSMB10 APOB MARK4 RPUSD1 IGBP1 ZNF549 SMIM29 CLIC3 MOCS1 GINM1 DNM2 STEAP1 SACK1H DACT2 LCP2 GALNTL6 GMDS MERTK NDUFS7 ACADSB UBA7 FAM89A GPC4 PREX1 BICDL2 COG6 HAGHL H2AJ MAOA FBXO2 DENND2B SLC43A3 PSME1 PRR7 TGM2 IL1A NDUFA13 GRHL1 NENF TRIM5 TBC1D16 PALMD G0S2 CLU CHCHD10 GDAP1L1 PNPLA1 TSKU CLK4 ZNF703 CXCL16 TYSND1 NSMF CCDC85B COL27A1 ANO10 ENAM MS4A4E FANCM ADGB DHRS4L2 SEMA4C LHX9 PLTP USP42 BOC FDXR DDI2 LEF1 ZFPM1 APBB1IP SORBS2 TIMM44 IRAK1 STAT1 PRKN CYP27A1 TBC1D19 DDX56 PHF2 UBE2L6 UROS ALDH5A1 CNPY3 H6PD APOE SELENOH ZNF117 SULT1B1 S1PR3 DIAPH2 ZSWIM7 FOXRED2 GSDMD SLC39A3 GPX3 ZDHHC24 NOP53 RAB11FIP3 PTGR1 CCDC124 MLH3 PHLDA3 SRPX PIK3CB PAQR7 GPR108 RAB20 APOD PLXNB1 SLC26A6 ARL4C GPNMB LZTR1 PISD EYS SLC5A3 ATP6V1A MTR HMOX2 NFE2L2 AGRN CFD CHI3L1 NPR2 PLPP1 CRYBB2 FNDC10 ZNF214 FAM50A EPHA6 DDX41 GCAT MME NR1H3 IGDCC4 GABRG3 TMEM86A ISG15 TEKT4 CAPS2 ACAA2 GALK1 RPP25L TRAPPC6A DECR2 MOB3A HMOX1 PAPPA KCNH6 SLC6A8 ALDH4A1 CLUH FBXO32 EXD2 PGAP3 COG2 FBLN1 VMO1 C1S COMP DLGAP4 BRINP1 TMEM184C NDUFA3 ANGPTL2 ASMTL TIMM13 SMOC1 DHRS3 MMP14 RFXANK NNMT TRPM7 BDKRB2 LRP3 TNS3 PTGS1 COL18A1 SNRPN TRMT1 PRR12 GABRR1 ABHD14B CTSD TYW2 AGTRAP ANKRD6 GNPDA1 CLCN7 IFITM3 TMCC2 DHRSX SRRT CD320 IP6K1 NCOA2 ECH1 LAYN PEX10 OSR1 RAD50 CEBPA TEAD2 FNIP2 SP6 HTRA3 AKR1C2 COPS5 RAP2A NDUFV3 ONECUT2 SIX2 WNT2B SLC22A23 G6PD PLPPR3 PKHD1 HLA-DRA SLC33A2 DNAH11 ABHD12B CCS GPX1 LRTM3 SQOR CTIF AK7 KSR1 FGFR2 MINK1 NLRP14 SUGP1 SLC5A6 TBC1D17 CYB561A3 PLEKHF1 ERI3 CYBA PLXND1 STOM VAMP3 UPP1 AXDND1 ARPIN-AP3S2 ADGRD1 WDR46 FABP5 PELP1 DGAT2 TRIM47 AATF LBP POLR2A HLA-DMA WNT16 OFD1 FKBP8 SLC8B1 DEAF1 CYP1B1 ECEL1 MTX1 PAQR3 NWD1 NPC2 CHST15 STEAP1B SNED1 RARA RNF113A OR3A2 SPNS1 MCRIP2 NTPCR HAPLN4 BTBD2 EVA1B RAB13 KIF18B BEST1 DEPP1 THNSL2 CRAT FASTKD4 SCAMP5 NRK ZGRF1 HYAL2 SPARCL1 NOA1 CIDEC AHNAK2 PTGDS RNASEK SORBS3 TMEM222 URGCP UNC93B1 CYGB FLOT2 ANGPT1 FAM174A INSIG1 C3 ROR2 COG4 CLIP3 CCL5 NFKBIL1 MAP2K7 UNC45A RNF26 FAM20A HCFC1R1 RFC3 GTF3C3 MXRA7 SERPING1 B4GAT1 LRRC32 RRP12 TYMP CIAO1 CORO1B HMBS CCDC7 PNPLA2 METTL25B SNTA1 C1QTNF1 ZNF260 PGD TRAPPC5 SPHK2 FAM81B ACOX1 A4GALT FTH1 MAF1 ZFYVE1 IGFBP2 PLIN1 TCP11 TTYH3 ABHD11 WASF3 ZNF382 IGF2 SQSTM1 EML3 TRIM23 NECTIN2 HECTD3 FZD4 KIFC2 PCCB PPP1R14A XPR1 C19orf53 PBXIP1 IDH3G STEAP2 GLB1L GATD1 APEH PANO1 HSD11B1 SLC61A1 AKR1C4 PDE7B FBXW4 PCGF1 DIABLO SCAND1 FNDC4 CUL4B SECTM1 NUDT19 DNLZ LKAAEAR1 SPON1 C5orf63 SFXN4 CFAP69 PYGB RTN4RL1 SLC16A6 CGREF1 CD36 PLIN4 PRTG TGFB1 SMPD1 IDH1 SCIMP SULF2 SLC12A7 PLXNA4 AKR1C1 CORO2B PSMB8 LGALS3BP C14orf93 HECW1 ANGPTL4 RASD1 ALAS1 ITPKC SATB1 CINP H1-2 CCDC60 INTS15 BCKDK BLOC1S1 GSTM5 DCAKD TRPV2 RSRP1 APBB1 ACSF2 ADORA1 FMOD SLC38A6 CMTM3 TMEM119 CXCL3 SUMF2 MPPED1 ITPK1 SAT2 TPGS1 TOM1 SLC67A1 SUSD2 EXOSC4 CLDN11 TMEM128 METTL21A SPATC1L NCDN ASS1 LYPD3 FTL QPRT SLC26A2 GPX4 COMMD9 TASOR2 ZNF853 SMARCD3 LDLRAP1 PRSS27 ZER1 BKGD CUEDC2 HMGCL SAA1 MLST8 AKT1S1 UAP1L1 GPC1 IFITM10 AKR1C3 PIGC APOL1 MECR ZNF641 NRXN1 SLC27A1 ZNF800 LIPM RIOK3 LTBR IFI35 PALM SAMM50 DHRS7B VCAN SURF1 VSTM2L SCAMP4 TCEAL7 SIX1 TNFRSF1A GSTK1 GGT5 MCAT GCDH VWCE CD74 GFUS H1-10 ENG SNRNP25 BBLN SEPSECS CGA SCAP FXYD5 LDOC1 GM2A GSTP1 ADAMTSL4 RMP64 IFI6 FAM162A MUL1 ANKRD31 NT5C3B TMEM53 EPHX1 AP1G2 RNF223 PUS3 SPSB3 ABHD4 N4BP2L1 BAG6 CSKMT OLFML3 FOCAD SPON2 MAP2K2 DNAI4 CTNNBL1 TIMP4 IL17RC MAP1LC3A CDC42EP2 SUFU DNPH1 NRAP NHERF2 IGFBP4 SPIRE2 CCDC141 PMP22 MVP NPTXR PPM1A SLC48A1 EHMT2 NMB INAFM1 PLXDC2 SMOX WDR25 MMP8 PSME2 MUC16 BOLA2-SMG1P6 CST8 LRP2BP

Column: pnas.2016322118.sd01.xlsx-clusters_GO_term_analysis-Unnamed_2
Genes (243): LCORL APOL4 CFD WDR25 ZNF518B SOX4 OR52A5 DNAH5 SOCS4 COL3A1 KIAA1755 ZNF664 ARID4B CRB1 GAS2L3 IGF2 HSPB6 HIC2 GLIS3 BRIP1 WASHC2C RAB13 NBL1 METTL24 NFIX KLK8 DNAH12 SAT1 LBHD1 SAMD5 AXDND1 SPINK9 ZCCHC24 LSP1 CHI3L1 PDGFRA RSRP1 C10orf71 APBB1IP SMYD1 OGN PDE7B SESN3 SMOC1 NFIB SOCS7 FBXW7 SLC26A2 VMO1 PRRX1 LKAAEAR1 ZFP36L1 SLFN5 WNT5A HTRA3 SNED1 HLA-E PTPRD ELL2 FAM81B COG6 ZDHHC2 ADARB2 COMP CD74 RIF1 OPRM1 PIK3R1 SYNC MX1 ARL5B ZFP3 HHIPL1 SHOC1 CP FBXO2 CLEC2B IL1A MAB21L3 C1R INAFM1 DNAH9 OLFML3 DCDC1 LRRIQ1 FAM20A RAD50 GGT5 GABARAPL1 CAVIN2 PPARGC1A YBX3 CYP1B1 PMEPA1 WNT2B ENAM SPATA31H1 EIF3H BEST1 SLC60A1 LBP IL1R1 FMOD RORB GCHFR KLC3 POLR2A CST2 PLXND1 FCRL5 SMARCAL1 C1orf74 ARHGAP5 VCAM1 DCN SYNE2 ARMC3 TTC33 FMN1 CHRNE SHANK2 MAP2 MTUS1 ISLR COL18A1 ZNF277 PNRC1 XKRX OR2T6 HECW1 NUCB1 ITPRID1 GUCY1A2 ZGRF1 PTCH1 APOE MGP ANGPTL2 TTBK1 SRPX IFITM3 RBFOX1 MLIP TTYH3 DDX3Y DMXL2 ERCC6L2 HAPLN4 ADGB TWIST1 C1S CDH10 HTRA1 ARHGAP39 PRR12 AKR1C3 MGAT4C EMCN CHL1 SERPING1 NLRP14 FTL ABCC9 FZD8 IGFBP4 SCAND1 NDRG1 ZNF260 DOP1B CNTN1 TMEM119 LDLRAD4 CGA SPON1 FBN3 NNMT CAMSAP2 IQCH ST8SIA3 ANGPT1 VCAN IGF1 IGFBP5 MMP14 CTNNB1 LPAR6 RASD1 MCF2L2 ERICH4 GDF2 RARB APOL2 ERVV-2 IREB2 G3BP2 TIMP4 LEF1 ZNF853 LAMA4 GALNTL6 GABRG3 TMTC3 NIN BICDL2 SLC4A5 STAU2 PRG4 PLPPR3 IQCC WDFY1 MAF GAS1 TEKT3 SULF2 F5 SERPINF1 TEX101 NCOA2 FGFR2 AGRN BCL6 TBC1D8B SMARCE1 CD36 C1QTNF1 NRAP FTH1 TIMP1 WIPF3 LAMB1 HIF1A PPP2R5E EPHX1 OLFML2B FBLN1 IGDCC4 FANCM SP8 NOP53 ZNF503 PGD DSEL IGFBP2

Column: pnas.2016322118.sd01.xlsx-clusters_GO_term_analysis-Unnamed_3
Genes (498): MZT2A FOXRED1 BDKRB2 EYS SACK1H TSC2 HAPLN4 NXN SATB1 UNC45A PAQR3 IGF2 KCTD16 PLXNB1 NPTXR GNG11 XYLT1 IMPA2 PRSS53 TRNP1 NFKBIL1 A1CF CLIC3 PISD BKGD PLAT GAS6 PGPEP1 EGLN2 PAPPA TANGO2 ALDH5A1 SDC4 NBL1 ZSWIM7 TKFC PLXNA4 CLCN7 TAGLN CYBA PHF2 PNPLA4 B4GAT1 EGLN3 BTBD2 NTHL1 APBB2 URGCP MAP2K2 GPX1 ZNF771 LYPD3 IGDCC4 SP6 APOL1 SORBS2 NRP2 CHST2 SNRNP25 TSPAN17 TBC1D2 SLC6A9 DDIT3 C5orf63 PLEKHS1 OSR1 TGFB1 CDC42EP5 ATAD5 PSMB10 SAA1 SMARCD3 TMEM101 DENND2B PTCHD4 CYB561A3 MT2A TTC39C ANKRD6 PLTP PSMB8 GDAP1L1 ZNF549 SGSM2 ENTPD6 NIPAL2 LZTR1 PHLDA3 ZRANB1 TRIB3 SKAP1 EPN1 OLFML3 CACNA1C INTS1 ZBTB16 FAM81B MECR IFITM10 PLEKHM2 DHRSX MLST8 TBX2 FLOT2 TEKT4 LCMT1 BOLA2-SMG1P6 PID1 EIF4EBP1 WFDC1 GFRA1 ZNF282 CCDC60 ACD PREX1 ECEL1 THNSL2 CCDC22 CPSF1 PPP1R14A GRIP1 HS1BP3 NHERF2 LAYN ZFPM1 BTN3A1 TFPT IL17RC CHAC1 TNS3 COMP PORCN LYPD6B SMYD5 NFATC2 PDE4D SYNGR2 ELP4 ARHGEF19 NSUN5 LRRC32 ASMTL FBXW4 DDIT4 MON1A ANGPTL4 PLXDC1 FMN1 RIN1 CPZ FAM135B SORT1 PER1 MGMT DEPP1 PMP22 ADARB1 MMRN1 PALM AATF WDR25 UXS1 ACP6 DLGAP4 ZMAT5 FAM151B GDF15 LPCAT1 ARSA ZNF473 PQBP1 TSPAN18 KIFC2 CTNNB1 PLCB1 UBE2L6 GGT5 INTS15 ABCC9 RINL LMCD1 TRIM47 CNPY3 CYP3A4 PKHD1 RNASEK CCDC124 TRAPPC5 MAPK12 CNOT4 PPP6R1 PCDHB1 CLIP3 SUSD2 RSBN1 C19orf25 ATP6V1A RAB11FIP3 NR1H2 RTEL1 TULP3 FAAP20 RAPGEF6 SCAND1 TRMT2A BRINP1 CFAP410 PTCD2 NDUFA3 CORO2B MTLN QPRT NDUFA13 NAXE GALNT15 EVI5L MLH3 NHSL2 PTPN11 ITGA5 PLPPR2 FOCAD ATP13A2 CCDC106 TMEM119 MXRA7 USP9Y CMKLR1 GABRG3 CLK4 INPP5K OLA1 ARL4C C14orf93 FAM43A CRTC1 FAF1 COL8A2 PGR ZNF581 ADGRD1 RAD50 ERI3 FBLN1 SLC2A11 TBC1D19 EXD2 CSKMT NLRX1 IGFBP2 HEBP1 HECTD3 GM2A LCA5 IGFBP4 FNDC10 RTL10 RSPH1 SLC48A1 CLEC3B OSBPL10 ABCC3 RMDN1 LEPR COG6 MARK4 SLC26A6 A4GALT SETDB1 ZFAND2A SELE GINM1 SLC16A6 ALDH1B1 RFXANK LTBP4 CTSD PLXNA1 SAMHD1 SLC12A7 UAP1L1 STOML1 GCDH SI TYMP EHMT2 SARNP FBXL7 CTIF CYGB UPP1 CC2D1A KCNH5 CRYBB2 STEAP1B ABHD4 TRMT1 ATAD3A ZFHX2 EPHX1 METTL25B TRIM23 DNAH7 SMIM29 SFXN5 AP1G2 C2CD2 ACADSB SPHK1 ZDHHC24 MAGEB5 WDR55 TMEM175 N4BP2L1 ABHD14A ZNF668 ADCYAP1R1 SLC36A2 FTH1 ABHD12B NUPR1 ASL POMT1 PIK3CB ZFYVE1 PTK7 MICAL1 BAP1 CORO1B TMEM150A TSKU DNAJC11 RBKS PLA2R1 TBC1D17 MKNK2 FXYD5 PLXDC2 ZDHHC2 LHX9 ELAC2 SPARCL1 NWD1 ACKR3 COL18A1 HMGCL PGAP2 GET3 AKAP8L ALAD GLCCI1 APBA3 ADM2 RRP12 ZFP3 H2AJ CAPS2 RARA IFT46 TRPV2 AR TUBG2 ANGPT1 DIABLO ERBB2 NRXN1 BLOC1S1 SLC67A1 MINK1 DNAH6 GPR137 TRIB2 FTL SGCG WNT16 MAP2K4 ZGRF1 IL16 SPATC1L YDJC SLC11A2 TFIP11 TXNRD2 ATP6V0E2 DNLZ SNX8 JMJD8 AXDND1 NKD2 CDC42EP2 CTNNBL1 KIF18B TPRA1 GRHL1 TP53 SUGP1 MCM8 POLR2A YIF1B PRP4K SERINC2 CAMSAP2 IRAK1 DPP7 PDHX CUL4B VARS2 SH3GLB2 WNT5B PELP1 ENAM ZNF214 LY6K FASTKD4 SORBS3 COPE IKZF2 LEF1 AK7 FKBP8 SPNS1 PPM1M PTPRQ SRA1 TCEAL7 VMO1 MARCHF2 ARFRP1 C19orf53 CEP250 TIMM44 CCDC125 TCEAL4 RPP25L NNMT SNTA1 MOGS THY1 KRT7 OFD1 LIMS2 NCDN FUOM SULT1B1 TTC38 ALDH16A1 NSMF CGREF1 TMEM115 VAMP3 GCHFR P4HTM CALCOCO2 FNIP2 CARHSP1 SECTM1 KLC1 LIPM JDP2 JMJD4 CABP4 INF2 BICDL2 USP28 FBXO2 VWCE NRAP PI4K2A PLA2G15 MPPED1 SLC27A1 OR9I1 UNC93B1 DDX56 RAMP1 FADS2 CYTL1 PLEKHF1 SQOR ZBTB45 PPM1A ANKRD31 PYGO2 GSTP1 NCOA2 LOXL3 DIRAS1 CREB3L1 SLC33A2 METTL13 ZMYM1 HTRA2 DHRS3 STC2 VSIR HAGHL RPUSD1 ABCC1

Column: pnas.2016322118.sd01.xlsx-clusters_GO_term_analysis-Unnamed_4
Genes (391): CENPL CALCOCO1 MYH9 WSB1 ACTG1 TNC ZNF546 HTD2 MRC2 BNIPL CENATAC ZNF808 OR14J1 CCDC157 PPP1R3B TRAPPC2 SYVN1 CCDC30 LDLRAD1 COL1A2 USP37 RSBN1L FN1 SPATA33 PDGFRB DAB2 PRSS23 HES2 COL5A1 FLNB CAPN9 SUGP2 MAGEB10 UBE3B TMSB4X DCUN1D2 ITGA11 AMOTL2 THADA VRTN KIRREL1 ZNF229 SON MMACHC LAMC2 INPPL1 PLXNB2 LEMD2 NKTR ALDH2 DDAH2 CCN1 GLS DLX1 KLF7 C6orf118 MILR1 XPO5 CCN2 PXDN MMS19 HOXA7 AP5Z1 GOLGA2 ARK2C C1QTNF2 CEP126 HSPA5 ADGRV1 MXRA8 CAPZB TNFSF10 HGSNAT MARCKS FANCA OR8G1 LTBP3 FOXJ2 SH2B1 AOPEP ITGA9 FHOD1 FKBP10 FOXD1 ZNF600 TMEM68 CSRNP1 MSL2 ZNG1A COPA CCNL2 ACP3 TRIOBP GDNF ADCY4 B3GALT1 REV1 SLC1A5 CSRP1 RND1 TPM1 LMNA CLCN6 LOX FERMT2 BTF3 BSG GARIN5B C6orf132 GALR1 PXDC1 ANXA5 GREM1 SSH1 CERCAM PIEZO1 PTK6 NOCT LILRB1 ELMOD1 LGALS3 CRIM1 SETD5 ENAH SEC24A VMAC HELZ2 FPR1 ANKRD16 PCBP2 HYKK ZFAND3 GARRE1 RFC2 HSCB HAS1 TNFRSF12A SPOCD1 PENK CRKL CAMK2A DHX38 COL5A2 PBOV1 ABL1 SEC24D MARVELD3 CREB5 TONSL HNRNPA1 FADS6 TRAM2 LIF CHPF2 ITPA SEC24C PABPN1 SPEG OR6C4 LRG1 SERPINH1 ZNF778 ZBP1 ARHGEF17 CTTN CORO2A SEC14L5 TMEM108 ZNF140 ADGRE5 OR4D9 CA12 LRRFIP1 QRSL1 OR7D4 CCDC28B KRTAP10-4 PLEKHA5 CAVIN4 BCL2L2-PABPN1 P4HB WDPCP ZNF621 UBE2B RBM6 ATRAID ZNF761 DDX17 EIF3I OTUD6A ALPK2 FOXC2 NISCH OARD1 SERPINE2 SMPD4 TRIM14 CCDC142 COL6A3 RNF216 PLEKHG4 GON4L PLXNA3 CEP135 ZNF114 DIPK2B EMP1 ATAD3C MIF INHBA P4HA2 CIRSR DUXA LOXL2 MPHOSPH8 IL23R ESR2 NCAM2 IER2 CCBE1 PHLDA2 ZC3H7B CAV1 NNT ATXN2 SMAD3 PTPN7 RBM8A MACROH2A2 CDHR3 LUM GLE1 FGFR1 ABL2 H3-3A PCBP1 PGK1 ING5 SMYD4 PUS10 PLCE1 TRPM6 HAUS3 SDE2 COL8A1 TES FSD1L CD160 AHNAK RHBDF1 TRAPPC3 MTCH1 RTN4 DPYSL3 NLK ARF4 CYP7A1 SPRING1 SRGN ISCA2 ZNF517 IGFBP3 SH2D2A PHAX FEM1A FBN1 STUM TMEM214 FOXP1 PNPLA5 IFFO1 IER3 KCNA7 NFATC4 CD33 ZWINT MAP2K3 DHTKD1 TMEM156 TMC7 ANKRD44 DOCK5 ZNF75A NTMT1 PDLIM7 KRT10 HOMER3 PDPR GDF11 S100A10 GTF2H2 CRLF1 PLA2G2D ERAP2 NMNAT1 ARRDC5 RPN1 PRKCE EIF3F C15orf40 TASL SLC16A7 PDE6C ATXN7L3B SEC61G ATXN3 LMO7 MAFG BBC3 TMED9 CSMD2 PGAM1 RAB1A CD44 MYADML2 MPV17L EGR1 PIGX HDAC7 PARP15 SLAMF6 QSOX1 SLC25A16 RPUSD2 ARCN1 USP21 AGMAT BANF1 PPP1R18 B3GNT6 KHDC4 DLC1 ZNF773 CREBBP POSTN LRRC57 NEK9 STRA6 OGT THBS1 CAPZA2 LAMB3 AKR1D1 BRI3 ANK2 GALNT10 HMGXB3 ADAM33 COL16A1 IST1 SLC38A2 MPV17 MKRN2OS VEGFC DDX5 OR2M4 DAXX VASN CELF1 COPZ1 CADPS2 SELENOW MYOF SVOP HAUS2 ITGB5 COL12A1 DKK3 BRCA1 GANAB ETNPPL USHBP1 ZNF343 HEMK1 DRC5 CHD2 PRXL2A TMEM143 VEGFA DENND2C OR52I1 CDC42BPB LASP1 ZNF714 ATP10A ENO2 ARL2BP KDM5C METTL17 FKBP11 GSN

Column: pnas.2016322118.sd01.xlsx-clusters_GO_term_analysis-Unnamed_5
Genes (855): EMD RHOBTB3 GARIN5B RTCA PHB2 INHBA DHX15 COL5A3 EIF3E TMED10 DYNLT1 NFKBIZ OCIAD1 ALDH1L2 ARCN1 KLF4 COPG1 RPN2 DLC1 DAD1 BNIP3L ISG20L2 PSMD13 RDH11 NDUFS4 P4HB TEAD3 FBN1 CNN3 SLU7 CEMIP TASL PSMA7 YBX1 ARHGAP35 SRGN ZC2HC1A WAC WDR1 ZFAND3 NPTN ANXA7 CSRNP1 MAP2K3 TIMP3 H3C1 ZNRF1 HERPUD1 ARID5B CCNI CCDC107 YTHDF2 SMURF2 CRKL GLIPR1 ITGB1BP1 OGA RSRC2 SYT12 DAXX COL4A1 MORF4L2 TMEM143 DUSP1 C11orf58 PKP4 GADD45A PIGS PDCD6 SF1 ATOSB VPS29 FEZ2 ARLN PSMA3 PSMB2 SMIM20 SF3B1 MTCH1 HDAC7 VASP TAX1BP1 SSBP1 SLC35E1 GLB1 EXOSC9 HNRNPA3 STK38L RTL8A C1QBP SSH1 CTDSP2 ZNF706 SLC35A2 FGF2 CLPP NECAP2 TGIF2-RAB5IF VEGFC CBLB TRIB3 TEAD1 SRSF5 TAF13 GNAI2 AMOTL2 KIFAP3 FOXD1 HACD3 PDZD11 ATP5PD GTF2H5 SNRPC CALU TIMM17A SNAI2 PIGT RRAGA COPZ2 OAT PPP1R18 HACD1 KCTD10 NGF DEGS1 TPM1 PICALM MIF ZFAND5 RHEB C1orf198 IST1 TMED2 KCTD20 ENO2 HSPA5 PARP3 PDLIM5 MAP3K7 ATP8B2 RAP1B BAMBI RAB10 KDELR3 TMEM248 SNRPB2 SPCS2 MINDY2 OR7D4 UQCRC2 USP47 SH3BP4 MYO1B PDPR COX14 LIMS1 MDH1 SERPINE1 PPIC DAZAP2 RAB11A CFL2 ZNF90 FNDC3B FAM177A1 EIF4A2 TPP1 DAB2 PCBP1 RARS1 SLIT2 RCAN1 AK4 CDK2AP1 FTSJ1 DSP TXNRD1 NREP ARPC1A CAPZA2 HTRA1 CMTM6 NDUFC2-KCTD14 ATP10A CCT2 LEPROT RAB32 KPNA6 PSMA1 UBE2L5 MORC4 MED10 GSN TNFRSF12A CITED2 UNC5B MPC2 FBLN5 GREM2 RAP1A PDLIM2 PLXNA3 SDSL PTX3 MAP3K20 TMSB4X RABGAP1 PRSS23 EIF3M LAPTM4A ITGA8 MAP1LC3B ABCA13 DYNC1LI2 CYB5R3 SEC24A MID1 SDF2 TUBB6 UBE2N TPST2 MAPRE1 SPTAN1 COPA YWHAQ CHAC1 EFEMP1 PFN2 KRTAP2-3 FOXP1 PRPS1 KRTCAP2 NDUFA12 RER1 STAT1 CAMK2A P3H2 UBE2D2 PPP1R12A B3GALT1 NAA20 SNX7 HMGN2 CLTC SEMA5A P4HA1 LTBP2 SERINC3 GTPBP2 NONO CFDP1 KLF2 HOMER3 EIF3I PLEKHA5 IL13RA1 MXRA8 C14orf119 TMEM14C COPS7A SMS LUM LIF IER2 ATRAID BTF3 CHMP3 H3-3A WDR45 CCNDBP1 ARMCX2 SDC2 IQGAP1 KRT10 USP53 FAM171A1 DDOST SEC24D LMO4 MTX2 CXXC5 C6orf62 BRK1 ADAM9 MAD2L1BP NKTR SUGT1 DSTN LSM8 DDX17 OST4 TMEM212 PDXDC1 FAM3C CTPS2 IGFBP3 CNEP1R1 MEGF6 MYLK COX7A2L SET PPHLN1 DERL1 FOXC2 POLR2K ATP6AP2 ATP13A3 LITAF LOX NDUFB8 HIP1 SUGCT PSMC2 ST3GAL1 CD99 MYL12B ATP6V0E1 ARPC5 SLIRP CRIM1 WSB1 TMEM98 EMC4 BST1 DIP2C STK38 CCNY SUPT4H1 FBLIM1 VGLL3 PENK MAPK1IP1L MYOF GALNT11 LURAP1L TXNDC15 SNRPA1 BAG3 PLXNB2 NPM1 JKAMP CD44 NDUFB3 DDAH1 SNRPE NGDN LTAP1 DPH3 PELO XRCC5 RAB3B CALM2 SLIT3 GNG5 METTL9 P4HA2 ETV6 POSTN DPM1 DACT1 GBP1 RFLNB SRP19 KCNMB1 MPHOSPH8 NTN4 CAPZA1 STX16 TSPAN18 ARIH2 TRMT6 STRAP S100A10 IAH1 OSTC PALLD ZC3H15 PPA1 CALD1 S100A6 ANKRD16 LIMCH1 GGNBP2 CETN2 THBS1 UBE2K SRP14 CORO1C JUNB TRA2B RAB3GAP1 GYG1 LYRM2 ZDHHC7 PUM1 P3H1 CRLF1 TMEM59 AP3S1 CDC42EP3 CCBE1 FKBP3 LRRC59 ACTG1 SLC52A2 RBM17 SH3BGRL3 ANXA4 ID2 SPCS3 SMIM14 ACAN RABGGTB RFTN1 SRF GNB2 SDF2L1 CDC42 FNDC1 ATP5PB RND3 ARSJ BMERB1 GADD45B UGCG PDGFRB HNRNPM SYVN1 CHMP5 COL12A1 ARL8A RABGEF1 LOXL2 GTF3C6 MICAL2 ALPK2 GCN1 EMC7 ADAMTS1 ATP6V1G1 IFI27L2 NOL7 PRKACA ELN PAIP2 GREM1 ELP2 DHX9 PSAT1 IGFBP7 YWHAZ EIF5 POMP SNRPF PNISR SERTAD1 PCBP2 SESN2 C12orf75 ITPA XBP1 RBX1 RGS4 PLS3 LIMA1 RNF115 TMED9 XRN2 GARRE1 KRTAP1-5 SRSF11 ARF4 MYH9 CCN2 SMPD4 FERMT2 CALM1 DDX21 H3-5 CERS2 UBE2R2 SSR1 SFT2D1 GNAS GABBR1 PRCP SKIC3 DNAJC15 ACTA2 CDH2 IRF2BP2 CHPF2 SEC62 TBCA ATP5F1D AIMP2 ZNF24 XPOT OSMR RAC2 SELENOW MGLL LGMN ETNPPL RAB34 AHNAK LASP1 RHOB UBE2E3 H3-3B S100A16 TPM4 MED8 GMPPA HYCC1 ULBP2 TNFAIP1 RAB1A PGAM1 COX20 CTNNAL1 ITGBL1 SPCS1 RABEPK JAG1 CDC42SE1 ERRFI1 LATS2 FNBP1 PAPSS1 ODC1 EGR1 LMCD1 MGAT5 SUMO3 TNIP1 NDUFB6 PSMD11 AIG1 NEDD9 ACO1 MICA FAM114A1 TRAM1 PGM3 TSPAN3 SPARC ERH SNRPG CAPN2 CARD19 MCAM COMMD6 PPIAL4D CYFIP1 EIF3L HNRNPA1L2 RAB7A PLEKHB2 REXO2 COMMD7 ACO2 PDHB LDHA SRSF9 MAFG GALNT10 MTIF3 PWP1 B2M COLGALT1 SULF1 EIF4H HES1 PSMA4 MSANTD3 COL5A2 RTN4 PGK1 HNRNPD SEC61G IARS1 MMS19 OTUD6A GGH MFAP5 COL1A2 SBDS MYL12A CSNK1A1 LAMTOR5 SYAP1 SLC1A5 SUB1 GIPC1 ATP5F1C ANP32B ARHGAP23 KXD1 EIF4G2 IFNGR2 ECM1 EMP3 BACE2 GORASP2 SSR3 CTSZ NPEPPS ANKIB1 ADAM19 EIF1AX HIGD1A FHL2 INO80C FGFR1 UFM1 RSU1 NSMCE1 PDCD6IP MRFAP1 ACTR3 CLMP DMPK ATP5PF ANKRD1 STRN3 TMEM14A CTHRC1 HNRNPH3 HNRNPA1 WHR1 GLTP PLIN2 SCFD1 PIP5K1A SYNPO2 PCK2 CAP1 ACTN1 GOSR1 SPTBN1 NEXN TNFAIP2 IER3 DPYSL2 TAF1D TGOLN2 HMGN1 CCNA1 PBDC1 CSRP1 YRDC ZBTB38 GLS RPF2 RHBDF1 EIF1B MMADHC SRPK2 VEGFA APLP2 NR3C1 CYSTM1 TERF2IP ACSL4 PTGES3 NUCB2 ATP5MF-PTCD1 TMEM50A GRSF1 TNFRSF11B SERPINH1 GTF2A2 TMEM230 MFGE8 HSPB7 DNAJB6 ITM2B SH2D4A EIF3F SELENOF HELZ2 DKK3 ATP2A2 BTG1 ASNS STMP1 IFI16 PDIA4 UBE2D3 DBI C1orf122 PLOD2 FN1 SLC41A3 THOC7 TRMT5 RBPJ PSMD14 PPP1R3C MEF2D HEG1 NTAN1 UFD1 SELENOS PTS BFAR SEC11C SLC2A1 TEX261 TMEM167A SLC38A2 GOPC NDFIP1 NT5E HAS1 KLF7 LRRFIP1 BSG DAP TNC ITGA11 EI24 TARS1 ENY2 DDX5 UFC1 CCDC40 LMAN1 NEK7 MFSD11 SH3GLB1 ZMAT2 FAP ANXA5 LPP YWHAH SF3B6 MORF4L1 ARHGEF17 TMBIM4 BNIP3 HGSNAT AFAP1 VPS26B NR2F6 CCNL1 THBS2 ADAM12 LBH CFAP298 AXL FGF7 PJA2 PAM TUBA1A OCIAD2 TFRC KIF5B CDH11 TXNL4A CRYAB CSNK2B ARPC2 AOPEP TRIO COX17 H4C13 TMSB4Y FRMD8 SERPINE2 GALNT1 AKIRIN1 MTHFD2 RHOA CD164 DRC5 CAV1 DOCK5 YWHAB MARCHF6 SEC11A ZNF281 CCN1 SPOP FAM180A ESD SEC61B SNAPIN UGDH ZCRB1 OGT TUSC3 ARL2BP ATP1B3 GPX8 ABL1 TSC22D1 NNT RAPH1 GRK7 CHCHD1 MAP2K1 OPTN ACLY USP9X PXDC1 TM9SF2 DNAJB11 CLIC4 HAPLN3 SKIC8 TCEAL8 TPBG MALSU1 TUFT1 PABPC1 LMO7 FXR1 TOMM22 WDR45B LMOD1 GHITM YIPF5 STK17A DHRS7 NUAK1 KCMF1 KANK2 HNRNPA2B1 MSRB3 SERP1 SERTAD2 HADHB SRPRA RPN1 MARCKS COPB1 ANKRD44 HLA-C SMIM26 PHLDA2 HIKESHI MAGED2 EXT2 CELF1 INSIG2 MSL2 GBE1 FHL1 DENND10 FOS FOXJ2 LGALS3 DGUOK
